Gene lists read by software from the paper's tables and supplementary files (Rummagene). Names were converted to human gene symbols, whatever the organism studied; row order is not kept.

Genes (5): CCR10 CTLA4 ENTPD1 ICOS TIGIT
Column: 41467_2024_47918_MOESM1_ESM.pdf-0-Target

Genes (17): B3GAT1 CCR10 CCR4 CCR6 CCR7 CD27 CD28 CD38 CD69 CXCR3 CXCR5 ENTPD1 ICOS IL7R KLRB1 PTGDR2 TIGIT
Column: 41467_2024_47918_MOESM4_ESM.xlsx-2_Aab-Unnamed_1; 41467_2024_47918_MOESM4_ESM.xlsx-IAA-Unnamed_1; 41467_2024_47918_MOESM4_ESM.xlsx-GADA-Unnamed_1; 41467_2024_47918_MOESM4_ESM.xlsx-all_samples-Unnamed_1

Genes (14): B3GAT1 CCR4 CCR6 CCR7 CD27 CD28 CD38 CXCR3 CXCR5 ENTPD1 ICOS IL7R KLRB1 TIGIT
Column: 41467_2024_47918_MOESM5_ESM.xlsx-CD4__2Aab-Unnamed_1; 41467_2024_47918_MOESM5_ESM.xlsx-CD4_IAA-Unnamed_1; 41467_2024_47918_MOESM5_ESM.xlsx-CD4_GADA-Unnamed_1; 41467_2024_47918_MOESM5_ESM.xlsx-CD4_all_samples-Unnamed_1; 41467_2024_47918_MOESM5_ESM.xlsx-CD8__2Aab-Unnamed_1; and 3 more

Paper: PMC11076468
